Paper: PMC11315919
Gene lists read by software from the paper's tables and supplementary files (Rummagene). Names were converted to human gene symbols, whatever the organism studied; row order is not kept.

Column: 41467_2024_50788_MOESM4_ESM.xlsx-5_Amplicon_sequence-Supplementary_Data_5_Amplicon_sequence_involved_in_the_study
Genes (7): FRMD7 RUNX1 FANCF EMX1 DNMT1 RNF2 CXCR4
